Paper: PMC5340257
Source: Rummagene, which extracts columns of genes from supplementary tables. Genes are given as human symbols even where the study used another organism, and not in the table's order.

Column: oncotarget-07-80140.nxml--Genes
Caption: SNPs from ten different loci were associated with overall breast cancer risk (P < **1**)  Associations with breast cancer risk for SNPs showing evidence of differential allelic expression (overall p <0.01)NEK2CDC7FANCLCDC25AHELQ, MRPS18C, FAM175AFAM175ASKP2CDKN1ASNX32, CFL1, MUS81TP53BP1, MAP1A, HISPPD2ARBBP8TTC28, CHEK2
Genes (8): ABRAXAS1 CDC25A CDC7 CDKN1A FANCL NEK2 RBBP8 SKP2

Column: oncotarget-07-80140-s002.xlsx-Sheet1-Unnamed_4
Caption: identified a set of 355 genetic variants showing evidence of association with DAE (see **S1 Table**)
Genes (168): ABL1 ABRAXAS1 AKR1C3 AKT2 AKT3 ALPL APAF1 ATM AURKA BABAM2 BAD BAG6 BAK1 BARD1 BAX BDH2 BID BIRC5 BIVM-ERCC5 BLM BMAL2 BUB1 BUB1B C12orf71 CAB39 CASP3 CASP7 CASP9 CCN6 CCND1 CCP110 CD79B CDC25A CDC42BPA CDC7 CDCA8 CDH13 CDH3 CDK1 CDK4 CDK6 CDKN1A CDKN1B CDKN2B CIT COMT CPEB1 CTC1 DCLRE1B DDB2 DDX55 DECR1 DHX16 DOCK3 EP300 EPCAM ERBB2 ERCC1 ERCC4 ESR2 FANCA FANCD2 FANCL FLACC1 FYN GDE1 GLCE GPN3 GTF2H3 GTPBP1 HIPK1 HSD17B12 HSD17B7 IGF1 IKZF4 ILK IRS1 KAT5 KLC1 KNL1 LATS2 LIG4 LRRC43 LSP1 MAD2L2 MANBA MAP1A MAP2K4 MASTL MCM5 MIMS2 MRE11 MSH2 MTAP NEDD9 NEK2 NFKB1 NFKB2 NPAT NRAP OCSTAMP OVOL1 PAK5 PALB2 PARP1 PDK1 PP2D1 PPFIA1 PRKCB PRKDC PTTG1IP PTX4 RAD51 RAD51B RAD54B RAD54L RAI14 RASSF2 RBBP8 REV1 REV3L RNF8 ROCK1 RPA1 RPS6KA2 SIRAL2 SLC4A7 SLC9B2 SLX4 SMAD3 SNX32 SPIDR SSX2IP STK11 STK38L STK4 STPG3 STRADA STT3A SULT1B1 TAPBP TBCA TFDP1 TMEM129 TP53 TRAF3IP2 TRPM8 TTC28 TTK TXNRD2 UBE2G2 UBE2I UIMC1 USP7 VAMP2 VCP VPS35L WBP1L WNK1 WRAP53 WRN WWOX XRCC5 XRN1 XYLT2 YME1L1 ZBTB35 ZNF276

Column: oncotarget-07-80140-s002.xlsx-Sheet1-Unnamed_5
Caption: identified a set of 355 genetic variants showing evidence of association with DAE (see **S1 Table**)
Genes (160): ABL1 ABRAXAS1 AIFM1 AKR1C3 AKT1 AKT3 ALPL APAF1 AR ATM ATR AURKA AURKB BABAM2 BAD BAK1 BAP1 BARD1 BAX BCL2L1 BID BIRC5 BLM BRCA1 BRD2 BUB1 BUB1B CAB39 CASP3 CASP6 CASP7 CASP9 CCND1 CCNE1 CCP110 CDC25A CDC25B CDC42BPA CDC7 CDCA8 CDH1 CDK1 CDK2 CDK4 CDK6 CDKN1A CDKN1B CDKN2B CENPE CHEK1 CHEK2 CHUK CIT COMT CPEB1 CPEB2 CPEB4 CYP17A1 DAXX DCLRE1B DDB2 DIABLO EP300 ERBB2 ERCC1 ERCC4 ERCC5 ESR1 ESR2 FADD FANCA FANCD2 FANCG FANCL FOXO3 FYN GTF2H3 HSD17B12 HSD17B2 HSD17B7 IGF1 IGFBP1 ILK IRS1 KAT5 LATS2 LIG4 LSP1 MAD2L2 MAP2K4 MASTL MCM5 MDC1 MRE11 MSH2 MSH3 NBN NEDD9 NEK2 NFKB2 NKAPL NME1 NPM1 PAK1 PAK5 PALB2 PARP1 PCNA PDK1 PGR PMAIP1 PRKACB PRKCB PRKDC RAD51 RAD51B RAD54B RAD54L RAD9B RB1 RBBP8 REV1 REV3L RNF8 ROCK1 RPA1 RPS6KA2 RYK SHBG SLC4A7 SLX4 SMAD3 SMC1B SPINK7 STK11 STK38L STK4 STRADA STRADB SULT1E1 TACC3 TBCA TFDP1 TOPBP1 TP53 TP53BP1 TTK TTN UBE2D3 UBE2I UGT1A1 UIMC1 USP7 WEE1 WRN WWOX XPA XPC XRCC3 XRCC5
